Paper: PMC3575029
Gene lists read by software from the paper's tables and supplementary files (Rummagene). Names were converted to human gene symbols, whatever the organism studied; row order is not kept.

Column: v1.xml-Table_3_2-Metastasis_suppressor
Genes (18): AKAP12, ARHGDIB, BRMS1, CD44, CD82, DCC, DLC1, DRG1, GAS1, GPR68, HUNK, KDM1A, KISS1R, KLF17, MAP2K4, MAP2K7, PEBP1, RRM1
